Paper: PMC3923681
Gene lists read by software from the paper's tables and supplementary files (Rummagene). Names were converted to human gene symbols, whatever the organism studied; row order is not kept.

Column: pgen.1004153.s013.pdf-0-ID
Caption: patient-derived LCL's (PT1) and found that 155 (10%) of these genes are differentially expressed (**Table S7**)  Genes with NIPBL binding sites in a patient-derived lymphoblastoid cells (PT1) found to be differentially expressed in CdLS patients with FDR<0.05 by Liu et al., 2009 (18).(PDF)  Click here for additional data file
Genes (45): BUB3 CAT MTMR4 ATP5IF1 DYNLRB1 LRRC28 EBP EIF1 LAPTM4A ARRB2 GLS FBXO8 HMGCS1 CREB3L2 AKAP13 EXOC4 GTPBP3 ITFG2 DCTN4 KDM4B NBR1 NCAPD3 CDR2 MSH2 ATP6V1E1 NGRN GOLGB1 COPZ1 DDIT3 CDKN3 KHSRP ELMO2 BBX INTS3 LAS1L NFE2L1 COTL1 F11R MCM5 CS GLCCI1 ABHD2 MCM3 ANKRD11 CHAF1A

Column: pgen.1004153.s013.pdf-1-Unnamed_0
Genes (42): SORT1 PBXIP1 KRABD5 PLCG1 WDR74 TMEM9 PHPT1 SLC25A37 PJA2 SEC61G STT3B PPP3CA RPS6 ZNF695 SFXN5 ZNF211 PCCB ZNF671 TSPAN31 ZNF91 RAB5B SLC39A3 ZFP91 ZNF141 RPL17 PNN SNRPA PIAS3 SLC25A42 UGP2 OSBPL3 UTP6 RUVBL1 STAT3 NR2C2 ZNF691 RFWD3 PTMA ORC2 NUP98 YBX1 UBR1

Column: pgen.1004153.s012.pdf-1-Gene
Caption: See **Table S6**  Primers used for ChIP/qPCR and RT-PCR/qPCR.(PDF)  Click here for additional data file
Genes (8): ZNF695 NIPBL MYC MAU2 ERAP1 BBX TSPAN31 GLCCI1
